Paper: PMC4810257
Gene lists read by software from the paper's tables and supplementary files (Rummagene). Names were converted to human gene symbols, whatever the organism studied; row order is not kept.

Column: viruses-08-00067.nxml--Vpu
Caption: receptor CD4, restriction factors, immunoreceptors, homing molecules, tetraspanins and membrane transporters (Table 1 and **Table 2**)  Host PM proteins targeted by HIV-1 VpuObserved withCD4BST2TetraspaninsNTB-APVRCD1dCCR7CD62LSNAT1
Genes (7): BST2 CCR7 CD4 PVR SELL SLAMF6 SLC38A1
